Paper: PMC5351214
Source: Rummagene, which extracts columns of genes from supplementary tables. Genes are given as human symbols even where the study used another organism, and not in the table's order.

Column: 12881_2017_388_MOESM1_ESM.docx-1-Gene
Genes (11): ARSD, ATP1B4, DKC1, EFHC2, INTS6L, KDM5C, OCRL, PCDH11X, PRRG1, STK26, VCF2
